Paper: PMC4673757
Source: Rummagene, which extracts columns of genes from supplementary tables. Genes are given as human symbols even where the study used another organism, and not in the table's order.

Column: 12864_2015_Article_2254.nxml--Symbol
Caption: to biological processes and categorised using AmiGO slimmer (www.geneontology.org; generic GO slim). Thirteen of **4**  Transcripts associated with melanogenesis that occur in either organs and ventral feathers or organs and dorsal feathers (see Methods for details). A transcript was assigned as being associated with melanogenesis if it showed sequence homology to one of 86 proteins from the melanin pathway of the zebra finch (KEGG database)ADORA2AARF1BSGCALMFZD3FZD4HRAS1LATS1LIMK1LOC771574MAPKAPK2NEK2OPN3PAK2PBRM1PLCL1PLK2RAB11ARAB8ARAC1RALASAR1ASox9STK4SYKTTBK2VAV3WNT4
Genes (24): VAV3 ARF1 MAPKAPK2 LATS1 ADORA2A PAK2 RAB11A OPN3 PBRM1 NEK2 TTBK2 LIMK1 PLCL1 RAB8A STK4 RAC1 RALA SAR1A SYK BSG WNT4 FZD3 FZD4 PLK2
